Gene lists read by software from the paper's tables and supplementary files (Rummagene). Names were converted to human gene symbols, whatever the organism studied; row order is not kept.

Genes (5): CAMTA2, EGR3, CUX2, E2F5, CAMTA1
Column: ijms-26-05931.nxml-Table_1-BCL11A

Genes (5): HIVEP2, HLF, HIF1A, MBD2, FOXM1
Column: ijms-26-05931.nxml-Table_1-FOXD1

Genes (5): MEF2C, MYT1L, MYC, NEUROD2, MYRF
Column: ijms-26-05931.nxml-Table_1-MBNL2

Genes (5): PBX3, PRRX1, PLSCR1, SATB1, SOX10
Column: ijms-26-05931.nxml-Table_1-NR3C2

Genes (5): STAT4, TGIF1, TBR1, TCF12, YBX1
Column: ijms-26-05931.nxml-Table_1-SOX4

Genes (5): ZNF217, ZNF365, ZBTB18, ZIC1, ZBTB20
Column: ijms-26-05931.nxml-Table_1-YBX3

Paper: PMC12249872
